Paper: PMC9986231
Source: Rummagene, which extracts columns of genes from supplementary tables. Genes are given as human symbols even where the study used another organism, and not in the table's order.

Column: 41419_2023_5687_MOESM2_ESM.docx-3-characteristics
Caption: we conducted Cox survival regression analysis. Patient clinical characteristics are summarized in Supplementary Tables **4**  Supplemental file 2. Supplemental Table 1-7
Genes (9): AFP GPT TENM1 TUBB TUBB1 TUBB2A TUBB2B TUBB3 TUBB6

Column: 41419_2023_5687_MOESM2_ESM.docx-6-Gene
Caption: we conducted Cox survival regression analysis. Patient clinical characteristics are summarized in Supplementary Tables **4**  Supplemental file 2. Supplemental Table 1-7
Genes (6): BAX BCL2 CYP27A1 GAPDH HNF4A TUBB2B
